Paper: PMC6933608
Gene lists read by software from the paper's tables and supplementary files (Rummagene). Names were converted to human gene symbols, whatever the organism studied; row order is not kept.

Column: fneur-10-01295.nxml--Age_at_injury_yrs
Caption: thoracic SCI groups (Table 1). Clinical characteristics for each SCI participant are given in **Table 2**  SCI participant injury characteristicsC2T4C1-C2C3C4C7C5C6-7C8C6T12T2-T3T9T10T3T7T2
Genes (9): C4A, C3, C2, CD6, SLC25A5, C7, C6, C5, CD4
